Gene lists read by software from the paper's tables and supplementary files (Rummagene). Names were converted to human gene symbols, whatever the organism studied; row order is not kept.

Genes (17): ANKK1 APEH COL1A1 CYP1A1 CYP2C9 CYP2D6 CYP3A4 GABRA1 GRIN2B LEPR POLG RABEP1 SH2B1 SOD2 UGT1A6 UGT2B7 XBP1
Column: Table1.docx-0-Gene

Paper: PMC11558073
